Gene lists read by software from the paper's tables and supplementary files (Rummagene). Names were converted to human gene symbols, whatever the organism studied; row order is not kept.

Genes (13): CDH11 CNTNAP4 DLGAP2 EN2 GRM7 LRFN5 NFIA PLCB1 PRKCA RIMS3 SATB2 ZBTB20 ZSWIM6
Column: 13059_2022_2613_MOESM7_ESM.csv--DMR_related_genes_overlap_with_SFARI_ASD_dataset
Caption: In total, 134 DMRs (permutation p value < 0.05) representing an average size of 102**7**  Additional file 7: Table S6. Genes in common between DMRs associated genes and SFARI ASD genes

Genes (30): ADNP ARHGAP32 ARID1B ASH1L BRD4 CPEB4 CREBBP CUX1 EP300 FOXG1 GRIN1 HNRNPU HUWE1 JMJD1C KCNQ2 KMT2A LRRC4 NR1D1 NR2F1 POGZ PRKCA PRR12 RERE SETD5 SMARCA2 SON SYNE1 TNRC6B UBN2 ZNF292
Column: 13059_2022_2613_MOESM30_ESM.csv--SYMBOL
Caption: Fig. S41-S42, FDR-adjusted p values are in Additional Files 28-29: Tables S27-S28. There were **30**  Additional file 30: Table S29. Genes in common among DGE in brain, DGE in cells, and SFARI ASD genes

Genes (65): ABAT ADNP AGAP2 ARHGAP32 ARID1B ARNT2 ASH1L AUTS2 AVPR1A BRD4 CACNA1A CADM1 CAMK2A CHRNB3 CPEB4 CREBBP CUX1 DPYSL2 EP300 ESRRB FOXG1 GNAS GRIN1 HNRNPU HUWE1 JMJD1C KCNQ2 KCNS3 KMT2A LRP1 LRRC4 NCOR1 NLGN2 NR1D1 NR2F1 NR3C2 OPHN1 PAX5 PEX7 PHIP PIK3R2 POGZ PRKCA PRR12 RERE RORB SETD5 SF3B1 SHANK1 SHANK3 SLITRK5 SMARCA2 SON SPARCL1 SRSF11 SYNE1 TCF4 THRA TNRC6B TPO TSPAN7 UBE3A UBN2 XPO1 ZNF292
Column: 13059_2022_2613_MOESM20_ESM.csv--SYMBOL
Caption: OR = 3.131, Additional File 3: Fig. S32, gene list is in Additional File **20**  Additional file 20: Table S19. Genes in common between DGE in brain and SFARI ASD genes

Genes (25): ADNP ARHGAP32 ARID1B ASH1L BRD4 CPEB4 CREBBP CUX1 EP300 FOXG1 GRIN1 HNRNPU HUWE1 JMJD1C KMT2A LRRC4 NR1D1 NR2F1 POGZ PRKCA RERE SETD5 SMARCA2 TNRC6B ZNF292
Column: 13059_2022_Article_2613.nxml--Unnamed_0
Caption: functions, response to oxidative stress, and ASD risk. A Brain samples homozygous for the 22q**1**  Functional categories of genes showing adjusted NHIP-associated expression in human cortex, differential expression in NHIP overexpressing cells, and known ASD risk (from Fig. 4d overlap)GenesARID1BASH1LBRD4CREBBPEP300HNRNPUHUWE1JMJD1CKMT2APRKCARERESETD5SMARCA2ADNPCUX1FOXG1GRIN1NR1D1NR2F1POGZZNF292ARHGAP32CPEB4LRRC4TNRC6B

Genes (263): ABCA7 ACHE ACTN4 ADA ADNP ADSS2 AGO3 AHI1 ALG6 AMT ANKRD11 APBA2 APH1A ARHGAP11B ARHGAP32 ARID1B ARID2 ASAP2 ASB14 ASH1L ATP6V0A2 BAZ2B BCORL1 BICDL1 BRAF BRD4 BTAF1 BTRC C15orf62 CACNA1B CACNA2D1 CACNB2 CAPN12 CASK CASZ1 CCNG1 CCNK CD276 CD99L2 CDC42BPB CDK13 CDKL5 CECR2 CEP135 CGNL1 CHAMP1 CHD2 CHD7 CHD8 CHRNA7 CIC CLASP1 CLTCL1 CPEB4 CREBBP CSDE1 CUL7 CUX1 DDX3X DENR DEPDC5 DHCR7 DIP2A DIP2C DIXDC1 DLG4 DLL1 DMPK DMWD DNAH10 DNAH17 DOCK4 DST DYNC1H1 DYRK1A EBF3 EMSY EP300 EP400 EPC2 EPPK1 EXOC6B EXT1 FAT1 FBN1 FBXO11 FMR1 FOXG1 GABBR2 GABRB3 GIGYF2 GLO1 GPHN GPX1 GRIK5 GRIN1 GRIP1 HCFC1 HDAC4 HECTD4 HERC2 HIVEP2 HIVEP3 HNRNPU HUWE1 INTS6 IQGAP3 JMJD1C KANSL1 KAT6A KATNAL1 KATNAL2 KCNC1 KCNQ2 KCTD13 KDM3B KDM5B KDM5C KDM6A KDM6B KIF13B KIF5C KMT2A KMT2C KMT2E LRRC4 MAPK3 MBD4 MBD6 MED12L MED13 MED13L MEGF11 MIB1 MSANTD2 MTF1 MTOR MYO5A MYO5C MYO9B NACC1 NAV2 NBEA NDUFA5 NEO1 NF1 NFE2L3 NFIB NINL NIPA1 NIPBL NLGN3 NPAS2 NR1D1 NR2F1 NR4A2 NSD1 NUP133 ODAD4 PAK2 PBX1 PCCB PCDH10 PCDH19 PCM1 PER1 PER2 PHB1 PHF2 PHF8 PITX1 PLCD4 PLN PLXNA3 PLXNB1 PNPLA7 POGZ PPFIA1 PRKCA PRKDC PRR12 PTGS2 PTPN11 RAB2A RALA RALGAPB RASSF5 RERE RFX3 RIMS3 RLIM RNF38 RORA RPL10 RPS6KA3 SASH1 SCN8A SCP2 SET SETD1B SETD2 SETD5 SIN3A SLC25A12 SLC25A27 SLC25A39 SLC27A4 SLC6A4 SLC7A5 SLC7A7 SMAD4 SMARCA2 SMARCC2 SMC1A SMG6 SMURF1 SOD1 SON SPEN SRCAP ST7 STAG1 STK39 STXBP1 SYN2 SYNE1 SYNJ1 TAF1 TAF1C TANC2 TAOK1 TCF20 TCF7L2 TET2 THBS1 TLK2 TNRC6B TOP3B TRIM33 TRIO TRIP12 TRRAP TSC1 TSPAN17 TTI2 TTN UBE3C UBN2 UBR5 USP45 USP7 USP9X VPS13B WASF1 WDFY3 WDR26 WNK3 XPC YEATS2 ZC3H11A ZFYVE26 ZNF292 ZSWIM6
Column: 13059_2022_2613_MOESM28_ESM.csv--SYMBOL
Caption: oxygen levels (Additional File 3: Fig. S41-S42, FDR-adjusted p values are in Additional Files **28**)  Additional file 28: Table S27. Genes in common between DGE in brain and SFARI ASD genes

Genes (154): AARS1 ADGRV1 ADNP AFF4 ANKRD17 ARHGAP32 ARHGEF12 ARID1A ARID1B ARID5B ASH1L ATN1 ATP2A2 ATP5MC2 ATXN2L BCCIP BCL2 BRD4 BTBD2 CALM3 CBL CBX6 CDH2 CELF1 CIT CKB CLSTN1 CPEB4 CREBBP CRKL CRTC1 CUX1 DGCR2 DVL1 EIF3L EIF4EBP2 ENO1 EP300 ERG28 FAM120B FBXO5 FHL1 FKBP8 FNDC3A FOXG1 FOXO3 FYN GABBR1 GLG1 GNAO1 GRIN1 GTF3C4 HCRTR1 HIPK1 HNRNPU HSPA5 HUWE1 ID2 INO80D INSR IRS2 ITGA8 JMJD1C KCNQ2 KHSRP KMT2A LCOR LGALS8 LMTK2 LRP3 LRRC37A2 LRRC4 MAPK1 MIMS2 MRPS6 MSL2 MYH3 NCBP1 NEK2 NFAT5 NISCH NOSTRIN NPIPA1 NR1D1 NR2F1 NSD3 NUFIP2 NUP153 OGA OGT PAICS PCF11 PDE4DIP PDXK PEAK1 PI4KA POGZ POLR2A PRDM15 PRDX1 PRKCA PRR12 PRRC2A PRRC2B PRRC2C PURB RAB1B RBBP6 RBM12B RBM26 REPS1 RERE RNPS1 RPRD2 RUBCN SDC3 SEC16A SETD5 SF3A1 SIPA1L1 SIRPA SKI SLC25A6 SLC35G1 SMARCA2 SMG7 SON SORBS1 SPATA2 SPTAN1 SREK1 SRRM2 SRSF2 STIL STX16 SYNE1 TNPO2 TNRC6B TUG1 UBN2 UBR2 ULK1 USP11 WAPL YLPM1 YY1AP1 ZBTB7A ZCCHC14 ZMIZ1 ZNF264 ZNF273 ZNF292 ZNF384 ZNF460
Column: 13059_2022_2613_MOESM25_ESM.csv--SYMBOL
Caption: p value = 8.348E-4, OR = 1.386; Additional File 3: Fig. S39, Additional File **25**  Additional file 25: Table S24. Genes in common between DGE in brain and DGE in cells

Paper: PMC8848662
